Paper: PMC10014500
Source: Rummagene, which extracts columns of genes from supplementary tables. Genes are given as human symbols even where the study used another organism, and not in the table's order.

Column: mmc2.xlsx-גיליון1-Gene
Caption: Supplementary material
Genes (47): CCHCR1 XCR1 CXCR6 SLC6A20 CCR2 CD209 UBE2V1 CCR1 ICAM5 SACM1L CTSB LZTFL1 APOE TYK2 IFITM3 PEDS1 TLR7 DPP9 SELE ABO ELF5 OAS2 FYCO1 LIMD1 OAS3 NXPE3 TMPRSS2 HLA-B PIEZO1 ACE2 HLA-G MUC5B FOXP4 HLA-DRB1 HLA-DQA1 BSG CCR9 CCR3 CTSL F8 OAS1 IFNAR2 ATP11A SFTPD IL6 FURIN MUC1
